Paper: PMC7746879
Source: Rummagene, which extracts columns of genes from supplementary tables. Genes are given as human symbols even where the study used another organism, and not in the table's order.

Column: Table_5.XLSX-Supplementary_table_3-Unnamed_1
Caption: found highly significant enrichment for Klf1, Klf7 and Egr1 binding sites (Figure 4D and **Supplementary Table S5**)  Motif enrichment analysis of up-regulated genes  Click here for additional data file
Genes (11): EGR4, KLF14, KLF16, KLF5, NFYB, SP1, SP2, SP3, SP4, SP8, ZNF740
